Paper: PMC8289442
Source: Rummagene, which extracts columns of genes from supplementary tables. Genes are given as human symbols even where the study used another organism, and not in the table's order.

Column: jir-14-3247.nxml--Gene
Caption: normalized to GAPDH expression levels. The primers used in this study are listed in **Table 1**  All Primers Used in This StudyBDNFCCL2GAPDHIL-1βIL-6MMP13MMP3NF-kBNGFTAC1Tmem147TNF-αTRPV1
Genes (10): BDNF, CCL2, GAPDH, IL6, MMP13, MMP3, NFKB1, NGF, TAC1, TRPV1
